Paper: PMC9426461
Gene lists read by software from the paper's tables and supplementary files (Rummagene). Names were converted to human gene symbols, whatever the organism studied; row order is not kept.

Column: fimmu-13-911385.nxml--MOLECULAR_TARGET
Caption: available for autoimmune cytopenias in PID patients, basing on different immunologic targets, summarized in **Table 2**  Therapeutic agents and their targets and clinical use for AIC in PIDsIMPDHCD20proteasomeCD38BAFFBAFF and APRILBTKCD22mTORCTLA4p110deltaJAK1, JAK3JAK1, JAK2JAK1JAK3IL-1RTNFCXCR4C5
Genes (10): BTK C5 CD22 CD38 CTLA4 CXCR4 JAK1 JAK3 TNF TNFSF13B
